Paper: PMC11046522
Gene lists read by software from the paper's tables and supplementary files (Rummagene). Names were converted to human gene symbols, whatever the organism studied; row order is not kept.

Column: main.nxml-Table_4-Drug_class_target
Genes (10): ALK, BRAF, EGFR, FGFR2, MAP2K7, MET, RET, ROS1, SMO, VEGFA
